Paper: PMC11835109
Source: Rummagene, which extracts columns of genes from supplementary tables. Genes are given as human symbols even where the study used another organism, and not in the table's order.

Column: medi-104-e41461-s002.xlsx-Table_S2-Unnamed_1
Genes (10): CD86, RACK1, ITGB2, TYROBP, TLR4, UBA52, FCGR3A, PTPRC, CD8A, RPS27A

Column: medi-104-e41461-s002.xlsx-Table_S3-Table_S3_The_results_of_16_transcription_factors_in_DAVID_website
Genes (16): REL, KLF6, BCL11B, FLI1, ZBTB38, FOXP1, MAFB, MAX, RUNX3, PAX5, ELF1, IKZF1, BACH1, KLF13, KLF2, ZKSCAN1
